Source: Rummagene, which extracts columns of genes from supplementary tables. Genes are given as human symbols even where the study used another organism, and not in the table's order.

Genes (10): ALDOA, PKM, TPI1, ENO2, PIM1, LGMN, PIM3, GPI, HK2, PIM2
Column: 12967_2025_7278_MOESM1_ESM.odt-Table1-Gene_name

Paper: PMC12590754
